Paper: PMC6063916
Gene lists read by software from the paper's tables and supplementary files (Rummagene). Names were converted to human gene symbols, whatever the organism studied; row order is not kept.

Column: 41467_2018_5290_MOESM4_ESM.xlsx-Supplementary_Data_1b-Unnamed_1
Caption: RNAseq comparison revealed three genes that were significantly downregulated in mule testis: HSFY (66-fold), HSPA**1**  Supplementary Data 1
Genes (556): ABCC12 ACE ACR ACRBP ACSBG2 ACTL10 ACTL7A ACTL7B ACTRT1 ACTRT2 ACTRT3 ADAM18 ADAM2 ADAM20 ADAM29 ADCY10 ADIG ADTRP AK7 AKAP14 AKAP19 AKAP3 AKAP4 ALLC ALOX12B ANKMY1 ANKRD53 ANKRD61 AP1M2 APOBEC4 AREG ARL13A ARL9 ARMC3 ARMH1 ARMH2 ARRDC5 ASB15 ASB17 ASB5 ATP1A3 ATP6V1E2 ATP8B3 AXDND1 BAG5 BANF2 BCL2L14 BHMT BPIFA3 BSND BTBD16 C10orf120 C10orf90 C11orf42 C12orf42 C12orf56 C12orf60 C12orf71 C16orf46 C16orf78 C16orf86 C16orf90 C19orf18 C19orf67 C1orf185 C1orf56 C1orf94 C20orf173 C21orf140 C2orf81 C4orf17 C6 C6orf118 C6orf163 C7orf57 C8A C8orf74 CABS1 CABYR CACNG2 CAGE1 CAMK4 CAMKV CAPN11 CAPZA3 CATIP CATSPER1 CATSPERE CBY2 CCDC110 CCDC146 CCDC148 CCDC154 CCDC157 CCDC175 CCDC178 CCDC182 CCDC187 CCDC196 CCDC197 CCDC27 CCDC33 CCDC38 CCDC40 CCDC54 CCDC60 CCDC63 CCDC7 CCDC70 CCDC83 CCDC88B CCDC89 CCNA1 CCNO CDH22 CDHR3 CDKL3 CDRT4 CELF5 CELSR3 CETN1 CFAP107 CFAP126 CFAP144 CFAP161 CFAP276 CFAP45 CFAP52 CFAP58 CFAP90 CFAP91 CFAP92 CFAP95 CFAP97D1 CHRM1 CIB4 CIMAP1A CIMAP1B CIMAP1C CIMAP2 CIMAP3 CIMIP1 CIMIP2C CIMIP4 CIMIP6 CLCA1 CLDN19 CLEC6A CLGN CLMN CLXN CMTM2 CNBD1 CNBD2 CNTN1 COMP CPS1 CPXCR1 CSRP3 CST8 CSTL1 CT83 CXorf65 CYLC2 DAW1 DBX2 DCDC2 DCST1 DCST2 DDI1 DDO DGKH DKKL1 DLX5 DNAAF1 DNAAF8 DNAH17 DNAH6 DNAI2 DNAJB13 DNAJB7 DNAJC5B DNALI1 DPPA4 DRC1 DRC10 DRC11L DRC2 DRC5 DRC7 DUOXA2 DUSP29 DUSP4 DYTN DZANK1 EDIL3 EFCAB12 EFCAB5 EFCAB6 EFCAB9 ELAPOR1 ENKUR EPHA10 EQTN ERICH6 FABP12 FAM135B FAM170A FAM170B FAM181A FAM186B FAM187B FAM227A FAM229B FAM78A FAM81B FANCD2OS FBXO36 FBXO39 FEZF1 FHL5 FIMP1 FLACC1 FNDC11 FNDC8 FREM1 FREY1 FRY GABRR2 GALNTL5 GAPDHS GARIN1B GARIN2 GARIN3 GDF3 GIT1 GK2 GLIPR1L1 GLIS2 GLT6D1 GNG3 GOT1L1 GPR18 GPR3 GPRC5A GSG1 GTSF1L GUCA1A HDGFL1 HEMGN HIPK4 HMGB4 HNF1B HOATZ HOOK1 HSFY1 HSFY2 HSPA1L HSPB9 HTR1E ICA1 IDO2 IFNA1 IL11 IL17RD IL1A IL1RAP INKA1 INPP4B IQCF1 IQCF2 IQCF5 IQCH IQCN IQUB IRGC IZUMO1 IZUMO3 IZUMO4 JHY KATNAL2 KIF17 KIF2B KLB KLF7 KLHL10 KMO KRT80 LCA5L LELP1 LEMD1 LHB LHX4 LIN28A LIN7A LMNTD2 LPP LRP2BP LRRC18 LRRC43 LRRC52 LRRC56 LRRC63 LRRC73 LRRC74A LRRC8B LRRD1 LYZL4 MAB21L2 MAK MARCHF10 MB MBD3L1 MEIG1 MEP1A MGAT4C MMP24 MRAP2 MROH2A MROH2B MROH9 MS4A14 MS4A5 MYOCD MYPN NAIP NCBP2L NEURL1 NFATC2 NKX6-1 NPSR1 NWD2 NYAP2 OAZ3 ODAD2 ODF1 OPN3 OPRL1 OR6M1 OSGIN1 OTX2 OVCH2 PACRG PAQR5 PDC PDCL2 PDE3B PDHA2 PDZD9 PEBP4 PGAM2 PGBDF PHF7 PHOSPHO1 PLAAT5 PLAC8L1 PLCZ1 PMFBP1 PMP2 POU6F2 PP2D1 PPP1R2C PPP2R2B PRKCQ PRM1 PRM3 PROCA1 PROX1 PRPS1L1 PRR29 PRR30 PRSS37 PRSS54 PRSS55 PRSS58 PTCHD3 PTPN20 PWWP2B QRICH2 RAB3IL1 RAB44 RETREG1 RFX2 RFX4 RGSL1 RHCG RIBC2 RIMS3 RNF133 RNF148 RNF151 ROPN1L RPGRIP1 RSPH6A RSPO3 SAMD4A SAXO1 SAXO4 SAXO5 SCP2D1 SEL1L2 SEPTIN12 SEPTIN4 SFTPB SH3RF2 SHBG SHISAL1 SIGLEC15 SKOR1 SLC10A6 SLC13A1 SLC16A7 SLC25A41 SLC26A8 SLC36A2 SLC36A3 SLC6A15 SLC9B1 SLC9C1 SLC9C2 SLCO5A1 SLFNL1 SMCO2 SMIM23 SMYD1 SNAI3 SOX10 SOX5 SOX6 SPACA3 SPACA9 SPAG16 SPAG17 SPAG6 SPATA16 SPATA17 SPATA18 SPATA19 SPATA20 SPATA21 SPATA24 SPATA3 SPATA31G1 SPATA32 SPATA4 SPATA45 SPATA46 SPATA6 SPATA6L SPATA9 SPATC1 SPATC1L SPATS1 SPEF1 SPEM1 SPMAP1 SPMAP2L SPMIP10 SPMIP2 SPMIP3 SPMIP4 SPMIP6 SPMIP7 SPMIP9 SPPL2C SPZ1 SSMEM1 STAT4 STKLD1 STPG1 STPG3 SUN3 SYNJ2 TBATA TBC1D21 TCP11 TEKT1 TEKT2 TEKT3 TEKT5 TEKTL1 TEX26 TEX29 TEX35 TEX36 TEX38 TEX44 TEX47 TFEC TMC5 TMCO5A TMEM132B TMEM182 TMEM202 TMEM217 TMEM239 TMEM247 TMEM270 TMEM89 TMIGD3 TMPRSS2 TMPRSS4 TNFAIP2 TNP1 TP53TG5 TPD52L3 TPPP2 TPRG1 TRIM36 TRIM42 TRIM69 TRIML1 TRPM6 TRPV5 TSACC TSGA10IP TSGA13 TSKS TSNAXIP1 TSPAN12 TSPAN16 TSSK1B TSSK2 TSSK3 TSSK4 TTC21A TTC23L TTC29 TTC39B TTC6 TTLL6 TTLL7 TTLL9 TUBA8 TULP1 TULP2 UBE2U UBL4B UBQLN3 UBQLNL UPK2 USP44 USP50 VASH2 VWA3B VWA5B1 WDR38 WDR64 WNT3 YBX2 ZBBX ZC2HC1B ZC3H11D ZMYND15 ZNF474 ZNF831

Column: 41467_2018_5290_MOESM13_ESM.xlsx-Supplementary_Data_10-Unnamed_4
Caption: eutherian MSYs, we recorded 88 unique genes and transcripts (Fig. 8 and Supplementary Data **10**)  Supplementary Data 10
Genes (12): AMELY DDX3Y EIF1AY KDM5D NLGN4Y RPS4Y1 SRY TBL1Y TMSB4Y USP9Y UTY ZFY

Column: 41467_2018_5290_MOESM13_ESM.xlsx-Supplementary_Data_10-Unnamed_6
Caption: eutherian MSYs, we recorded 88 unique genes and transcripts (Fig. 8 and Supplementary Data **10**)  Supplementary Data 10
Genes (10): DDX3Y EIF1AY KDM5D NLGN4Y RBMY1A1 RPS4Y1 SRY USP9Y UTY ZFY
